Gene lists read by software from the paper's tables and supplementary files (Rummagene). Names were converted to human gene symbols, whatever the organism studied; row order is not kept.

Genes (6): HEY2 JAG1 NOTCH1 NOTCH3 NRARP REN
Column: 41467_2023_41118_MOESM6_ESM.xlsx-Fig4b-Unnamed_0
Caption: Source Data

Paper: PMC10519988
